Source: Rummagene, which extracts columns of genes from supplementary tables. Genes are given as human symbols even where the study used another organism, and not in the table's order.

Genes (6): ANKRD1 LMNA MYH7 NKX2-5 TBX5 TNNT2
Column: v1.xml-Table_1-Targeted_Gene

Paper: PMC5429194
